Paper: PMC7431909
Source: Rummagene, which extracts columns of genes from supplementary tables. Genes are given as human symbols even where the study used another organism, and not in the table's order.

Column: 41467_2020_17901_MOESM8_ESM.xlsx-Folha1-Unnamed_1
Caption: detachment. At day 0, 2084 genes were differentially expressed (Log2FC ≥ 1; p < 0.0**5**)  Supplementary Data 5
Genes (33): MORC3 ATF7IP KDM5B TGFB1I1 PDPK1 ASPH ENDOG CCND1 SRC CDK4 CDKN1B SPIN1 MYLK NEK6 AURKA SIRT1 KDM4A IRF3 CAV1 RUNX1 STAT5B LGALS3 CDK6 BRD7 MVK CKB CDKN1A ALOX15 CDK18 ITSN2 G6PD RNASEL SLC16A7

Column: 41467_2020_17901_MOESM4_ESM.xlsx-Folha1-Unnamed_1
Caption: 4 (before cell detachment). At day 0, 2084 genes were differentially expressed (Log2FC ≥ **1**)  Supplementary Data 1
Genes (51): CENPA DDB2 CAVIN1 TLR3 EHF FOXM1 PML TFDP1 MAD2L1 TNFSF15 PRMT6 KL PMVK LIMA1 EZH2 AR ITGB4 BLVRA ERRFI1 SFN SGK1 MOB3A GNG11 MORC3 ID4 TACC3 AURKA CHEK1 SLC16A7 SMURF2 AKR1B1 HJURP SORBS2 E2F1 RBX1 ID1 SNAI1 PIM1 SERPINE1 SOCS1 ZMAT3 DEK CDK1 LEO1 BCL6 DLX2 CDKN2B RPS6KA6 CDKN2AIP CIP2A SRC

Column: 41467_2020_17901_MOESM10_ESM.xlsx-Supp_Fig_6-Unnamed_2; 41467_2020_17901_MOESM10_ESM.xlsx-Supp_Fig_13-Unnamed_2
Genes (8): DLL1 TLE1 HES5 NOTCH2 JAG1 HEY1 NOTCH4 HES1
